Gene lists read by software from the paper's tables and supplementary files (Rummagene). Names were converted to human gene symbols, whatever the organism studied; row order is not kept.

Genes (33): ADGRF5 ALDH3B2 APOC1 APOF ASPN B3GNT6 CCL19 CDH10 CDH7 COL2A1 COL9A2 COMP CXCL11 CXCL14 CXCL9 EFNA4 ESRP1 F5 KAZALD1 LOX LRRN1 LSM14B MS4A8 NKAIN1 NRN1 OGDHL PCDHB10 PCDHGA4 PCSK6 PGLS PRG3 RPL22L1 SRARP
Column: v1.xml-Table_1-mRNA

Paper: PMC3951013
